Paper: PMC9468882
Gene lists read by software from the paper's tables and supplementary files (Rummagene). Names were converted to human gene symbols, whatever the organism studied; row order is not kept.

Column: DataSheet2.CSV--gene
Caption: Click here for additional data file
Genes (38): CHMP4C, IL1B, GSDMB, BAK1, TP63, CASP4, ELANE, CHMP3, CHMP4A, ZBP1, BAX, IL18, GSDMA, CASP3, IRF1, DHX9, NAIP, IL1A, CASP8, HMGB1, CASP1, GZMA, AIM2, CHMP2B, GSDMD, APIP, GSDMC, TP53, CHMP2A, GZMB, NLRP1, CHMP7, CYCS, IRF2, CHMP4B, CHMP6, CASP5, NLRC4
